Paper: PMC11109163 (part 1 of 3)
Source: Rummagene, which extracts columns of genes from supplementary tables. Genes are given as human symbols even where the study used another organism, and not in the table's order.

Column: 41467_2024_48436_MOESM1_ESM.pdf-7-Gene; 41467_2024_48436_MOESM1_ESM.pdf-7-Unnamed_2
Genes (26): DHX33, IFNAR1, TBCA, YWHAZ, SPART, BLOC1S5, C14orf132, SYT11, PPM1K, COX7A2L, EDNRB, ATXN3, CTSB, GBP4, CYP20A1, AKAP11, ACOT9, LSM12, THG1L, STARD7, NECTIN1, ARSG, POLR2D, POU2F1, PEX26, KIAA1143

Column: 41467_2024_48436_MOESM4_ESM.xlsx-Supplementary_Data_2-Supplemetary_Data_2_List_of_immune-related_genes
Genes (2233): MAP3K7, ULBP3, FABP4, HSP90AA1, TNFSF9, ATP6V0C, HECTD2, HPD, IL4R, MMP12, NCOR1, MAPKAPK3, CDCA5, MAPKAPK5, CPSF4, PRMT7, IL16, CDK3, SLX1B, KIR2DL4, EPOR, MUC1, GALE, RUNX1T1, RPL35A, SPRTN, APOA1, EME2, HDAC9, FGF1, PDE1B, NAPG, XRCC1, HLA-DMA, PLAAT3, CD151, CACNA1E, ADAM17, POLR2L, SLC9A1, PDGFRB, EMP1, ARRB2, GPC3, TRIB3, IFNAR2, GZMB, IL1A, CSH1, RPS6KA1, AXIN1, ATG4A, TLR5, SLCO1B1, FASLG, CCL3L3, B4GALT1, TNFRSF8, POLB, BMP1, PLCB1, CACNG3, FANCM, NR4A1, SCAMP2, GH2, HLA-DOB, PRAME, SDC4, EIF2S1, PALB2, STK3, PPP3CB, MST1, CEL, CXCL6, HSPA8, IDH2, ADAM19, C1GALT1C1, SPRY4, PIK3AP1, POLR1E, NIFK, HLA-G, CDC25B, IGLL5, MST1R, PDK1, KDM5A, ALG14, CST3, MED17, CLEC14A, PIGU, RBCK1, GNA12, IL2, MUTYH, LVRN, EGF, CCL17, ATP6V0E1, AP2M1, IFNG, TCHHL1, FASN, RPL4, GADD45B, STK4, LMBRD2, UGT2A3, APLF, ACAN, NUP210, GPX3, COL23A1, HDAC5, SMARCB1, FOXP3, ARRB1, PIKFYVE, STYXL1, ARID2, HMOX1, SLC16A1, POLM, JAG2, SEL1L3, OTULIN, CDC42, RAET1G, CTSD, TLR10, ATP5PF, TSC1, CD44, GMPS, MTOR, CERT1, MUC6, FZD4, LOXL2, IARS1, ERBIN, RFXANK, POU2F1, CCND2, ACAD9, HGF, SMARCA2, TRPC4AP, RRM2B, LRFN3, HFE, CACNG5, PTGES, KANSL1L, CXCL10, BLCAP, ZFP36L1, ZNF561, GUCY2C, ELK4, PTPN6, TNFSF13B, AMY2B, PLD3, DUSP14, H2AZ1, SESTD1, SLC5A9, TAB1, AMPD3, DNMT3B, CCN1, CACNG7, FGF21, PRKACB, HLA-DRB1, GK, TDP1, IL20, TRIM23, INPP4B, ANGPT2, EEF1A1, APOE, IFNGR2, CCL3, PIGQ, FAP, PHF1, COL17A1, SMARCC2, ADAMTS17, TNFSF10, NELFB, UGT1A9, PPIP5K2, SRPK1, TPST2, KLRC3, EXOSC9, CACNG4, MAP3K13, ALOX12B, MT1B, PRL, PER1, NFKB2, HDAC8, OGDH, RRAGA, SLX4, WNT5A, PIK3R2, MAD2L2, FANCC, GNA15, CACNA1A, MOCS1, CRTC3, JAG1, MAPK8IP2, RNF31, NUDT1, PRMT5, IL5, MAT2B, LINGO3, RPLP0, STMN1, POLR2I, MAP3K6, ATM, FANCF, CTNNA1, SLC25A2, GALT, ALOX15B, ZFYVE28, PIK3C3, GSPT2, TRAF6, IFNA21, POLR2F, SYVN1, H2AC13, EIF4EBP1, CST7, AKR1B1, AMZ2, CHP1, FURIN, HGSNAT, DNMT3A, PLPP1, DYRK1A, SMG8, ERAP1, DGKQ, POLQ, ADORA2A, LDHA, CX3CL1, FECH, MSX1, IYD, MAEA, RBIS, HLA-DPA1, ZNFX1, ST18, SNRPE, CSF2RB, MAP3K3, MAML1, GLUD1, SPRED1, KDM6B, MSH2, SIN3A, TYMS, POLA1, IFNL3, WNT1, CCR3, SLC10A2, ADGRF5, PRODH, ANKLE2, NKD1, PLA2G5, CD19, RAP1A, CSF3, FCGR3A, FGF14, CAT, NOTCH4, TNFAIP6, MAP3K1, CIITA, IL36G, DPYD, TAB2, STAT4, CACNB3, CP, BCL2L1, MMS19, ARIH1, ROM1, STK11, DUSP16, SLC5A5, ADM5, RELA, OR56A5, CXCL17, MNAT1, ELP4, MAX, KAT6A, ACACA, NME1, ULBP2, MPL, POLR2A, CSF1R, VN1R1, MMP11, KCNC2, KDM6A, ENPP1, IFI30, CACNA2D2, PROCR, POLI, HNRNPA1, GMIP, TAOK3, CDK5, IFNA1, COQ10A, SLC44A1, ACTB, PRKACA, NGF, C6orf136, PICALM, CACNA1B, PPP2R2A, HDAC11, SEC24D, SPC24, CCP110, CACNA1S, HLA-A, TAOK2, GNLY, PRKDC, CNOT3, CTSE, ARF1, POLG, FLT3, NOS3, VAV3, WNT6, EP300, CDK19, SOCS5, SRP9, PTGS1, TIGIT, CAPN11, MBD4, CXCR6, VEGFA, TCEAL7, KANSL1, ALK, AACS, RAPGEF4, ANKRD29, FGF20, MUC17, RAD23A, BIRC2, IL13RA2, PSME2, MAPK11, PODN, OR13C5, SPAG1, ERCC8, NUDT2, CHP2, IFNA5, WNT10A, RPS27, PDIA3, FGFR4, IFNLR1, PTPN11, LIG4, CMTM1, GNGT1, SLC1A7, CACNA1G, PIAS1, TAF1, KRTAP23-1, COL5A2, IFNL2, POU2F2, H2AC6, COL6A2, MLH1, PCIF1, NAV2, LECT2, DHH, RPL9, RPL34, POSTN, CXCL9, CCL3L1, KIR2DL1, IL7R, PRPF19, IL34, SRP19, APTX, CCL11, CLDN22, DGKE, ITPKA, FOXM1, HSD17B13, PSMC5, ULBP1, VHL, SCD, MTHFR, SLX1A, NUP153, BCKDHA, WDR33, PTPRR, PDGFB, FANCA, FSD1, MAP3K4, TMEM134, GADD45A, ABCC9, UBE2D3, SERPINB9, SHISA4, CXCL3, KLRB1, TMEM230, XPC, ONECUT1, FANCB, HEY1, B3GAT3, MLXIPL, HSPA6, CD86, IFNA2, PRKAR1B, MYH9, FGF5, PDGFRA, FGF6, TGFB3, GLUD2, PLCB4, RPL6, BTLA, UNG, ADCY6, CERS2, CEBPA, KLRC2, SST, C1QA, CAV1, NUP88, RPL5, POU1F1, NCOA6, MAP2K4, RNPS1, DKK1, SP140L, UBXN1, ODAD3, ISYNA1, MAD2L1, SPN, CENPQ, IL19, RPL23A, PMAIP1, GTF2H2, ACSL5, DHRS4L2, XRCC5, PPP5C, GNAI1, GNL2, UVSSA, PLA2G4E, FGF22, DUSP6, PPP2CA, MLANA, RAD21, ALOX5, PF4, POLR3A, PIN1, RORA, TIAM1, BRD2, ELOA, DUSP3, ACTR3, PLAU, LTA, ACY1, IFNGR1, MVK, CANT1, PSMB5, SAFB, TREML1, MGAM, RECQL, TNFRSF12A, SPPL2C, PRKAG1, DIS3, FADD, TNFRSF10A, RAD51B, ZNF433, RER1, GLA, UXS1, RPS6KA3, DGKG, AURKA, CRKL, APOBEC2, HEXB, PIK3CD, RECQL5, KRAS, SMARCC1, CNOT4, DENND4B, SMC3, MUC16, KIF20B, LDLR, MAPK8IP1, PCNA, CD3D, VPS26C, IFNA6, MAOB, SEMA6B, XRN1, PDIA2, NCOR2, IL24, MAP3K14, PLA2G2E, PSMD8, DUSP4, CAB39L, LAIR1, DGKB, CHUK, KANSL2, VTCN1, MEX3B, PRMT6, TCF24, MED29, URI1, HSPB1, MIA, ACADS, UBE2N, GALNT5, CXCL1, PDX1, SCRIB, DOT1L, RAD9A, INPPL1, ZC3HAV1, RAD51D, REV3L, ATXN7L2, TYK2, RPS15, RPL13, CNOT7, ACSL6, CCR9, RNF146, THY1, ARSB, HEY2, PRKAA1, UBE2C, SYNPO, PAK2, NEIL2, ADGRL3, EBI3, RAPGEF2, GAPDH, CCL27, ZNF728, CDK1, SOAT2, TNFRSF11B, TGFB1, NRP1, MAPK14, DNTTIP2, MED22, NCK1, CHAF1A, CAV2, EPYC, TSR1, TMEM14C, PPP2R1A, NFATC4, SP1, HLA-DRA, NHLRC3, POLR1B, AMER3, CLOCK, HCLS1, ACSL3, RPS3, ASH2L, MZB1, HLA-DRB3, PFN1, HLA-B, GCKR, MAPK7, ACTR2, CDX2, BCAT1, ELAVL1, GATA3, NRAS, NBN, HSDL2, STXBP1, PRKAG2, PPP1R15A, PSMC2, KLF2, SPDEF, GTF2H4, CCL21, ENO1, UBL5, TNFRSF1A, NEIL1, RIPOR2, PAX6, PEG10, PDK2, SMARCD2, NT5C3A, OMD, FEN1, XPA, SFTPA2, IFNAR1, B3GALT4, PRPS1, NFIC, SKP2, STAT5B, IL22RA1, ACAD8, PROC, AURKB, PIK3CA, CRLF1, RPL30, CLCF1, HDAC1, DCP2, PRTN3, RRAS2, MT2A, DCLRE1C, PBRM1, PPM1L, TH, PSMD6, TAF8, SREBF1, RBBP8, ANP32A, PSMD1, KIR3DL1, PRKCA, BCORL1, CRIPTO3, MUC4, IRF1, POLD1, PIM1, APLNR, PIK3R1, SLC4A7, CHN1, RAF1, KAT5, MKNK2, PPBP, HYAL1, STAT2, IFNA10, BRIP1, PSMC1, HDAC2, CD36, MAP4K4, MAU2, CA12, TGIF2LX, ABCB1, FMO1, CDK7, NTF3, HLTF, BUD23, IL23R, CBLC, PTPN5, CXCL11, PF4V1, ZWINT, GTPBP3, HIVEP1, MCTP1, MAT2A, TNF, PFKFB1, CD163, DGKA, ATF4, FOXO3, CASP7, CDK20, SPOCK2, RFX5, AKAP5, PRF1, PNLIPRP2, MAP2K3, TNFRSF13B, NFATC2, HELQ, CHST1, SMIM29, HADHB, GPC5, AVPR2, IL6ST, CAB39, ARG2, F2, ZNF430, EPCAM, MIPOL1, PIK3CG, CENPC, IL10RB, TNFSF12, CRLF2, SLC5A3, SDHC, MSH4, TSC2, KCNA3, PRKAR2B, ADAM12, TRAK1, ALKBH3, HAVCR1, EIF1AX, MSH5, ICOSLG, CD40, SMPD2, ZNF689, PTF1A, ADNP, EIF4G1, PRKD1, KLRD1, SLC44A3, BSG, CSNK1E, ALG10B, ROR2, AXL, PARP2, CFL1, CD1E, STK38, FAM86B1, RASGRP3, NCOA1, NOD1, AZGP1, CRTC1, BRDT, IL20RA, POLR1A, CD1A, PSMD13, FHIT, ATIC, MAP2K7, KDSR, ENO3, CRK, MAPK9, USP31, RPP25L, FZD8, XCL2, GREM1, CCL4L1, C12orf56, RHOF, CD40LG, PROS1, PPP3R1, NFKB1, FSHB, EEF2, LAG3, SULT1A3, ERAP2, KIF11, FARSA, GPBP1L1, OSM, CXCR5, TXNL4A, FCGRT, ERCC3, TAP2, ZNF519, MAP2K6, SHPRH, TREM2, MITF, CCKAR, APOC2, SPP1, SUPT6H, ECSIT, SEC31A, KIR2DS4, RPL3, CBL, CD8B, TSC22D3, RAP1B, IFNA8, RPA3, PRKAR1A, DUT, TOMM6, PRMT1, HEG1, RECQL4, ADCY9, NFYB, LAMTOR3, LIMD1, MAPKAP1, TNFRSF10C, TNFSF11, PPARG, CSNK2B, CTSS, IL12B, RIPK1, KIF2C, MICAL2, SOHLH1, GALNT13, COL5A3, IFNA16, IL17B, EQTN, CFDP1, ST6GALNAC3, PLA2G12A, XAB2, IRF2, KLRC4, ARHGDIA, HPRT1, EIF3L, PLA2G2C, ENTPD1, THBS1, CACNB2, ABCB11, BLM, DMC1, TNFRSF4, SDHB, ARPC3, RPL22L1, IFNB1, TNFRSF18, ZBTB7A, IFNW1, PLA2G2A, CHD8, SQSTM1, LBR, GH1, MIF, NR5A1, TNFSF15, THEM4, OTUB1, MLF1, PLD2, NEIL3, PIAS3, TRPM3, EIF3H, LIG3, UPP1, TBK1, SETDB1, NCBP2, GALNTL6, VBP1, TNFRSF11A, AMPD1, ZKSCAN2, LIME1, RPL38, CAMK4, NR2F6, NLK, XRCC2, CD274, TPR, SRP54, FIP1L1, CCR5, WDR4, PMS2, CD200R1, IRAK4, BRD4, GNAQ, CSF1, PTPN2, PARP3, ERCC5, PTEN, SPRY1, UBR1, PSMD12, MAP3K8, IL36RN, FGF4, SPRY2, TMC3, CCL15, MAPK8, FAM53B, FGF9, IL21, PRLR, MAP2K2, M1AP, ITGA9, PARN, CX3CR1, CCND3, IL2RB, ADCY1, DDB1, PGLYRP2, ADAR, RAC1, SMARCD3, IFNA7, SELENOT, ICAM1, IL12A, CNTFR, USP11, IL32, RIF1, KCNA5, ASL, RPA2, OS9, SRF, MRPL14, E2F1, CCNC, CCR8, JUN, LIF, LAMB1, BGN, GSTA1, RPL24, COMT, KAT2A, PRKCB, TFRC, MDH1, AP2S1, CXCR2, RAD54L, MSN, TWIST2, FRAT1, ZC3H12C, REV1, EIF4E, COL5A1, LTBR, TRIT1, IL38, RAC3, CENPF, APOA5, LIFR, B2M, NDST3, DVL2, CCL4L2, DAPP1, SMARCD1, IFNL1, IKBKB, PSMD14, IL18, GADD45G, GNG12, MED12, NF1, SMN1, SOX4, MKNK1, KIR2DS5, CETN2, NUDT5, FBXW5, PROM2, ANGPTL2, CD38, HSP90B1, EXO1, BTN3A1, HDAC3, DDX4, FGFR2, DMGDH, MYO1B, PNMT, RAD18, INS, KCNMA1, CD59, TIPRL, ZNF716, KLHDC8B, IL13RA1, PSMB3, ACP3, NIPBL, RDM1, IL5RA, RRP36, PGM3, RPL7A, IL17D, XCL1, SULT1E1, IL10RA, IL18R1, CACNG1, ENDOV, CTF1, DDX6, IL6R, ADRM1, FBXL7, CACNA1H, CNOT9, MTAP, TNFRSF10D, IL17RA, RAD1, BANK1, TNFSF13, DPAGT1, SMG5, SS18, PLCE1, TMEM130, EIF4H, RPS6KB1, DMBT1, ABCA1, TAF3, GALNT2, MRE11, PSMD2, NFKBIB, MMP1, LEPR, NR1D1, FN1, PRG2, POLN, CNTD1, INHA, ARG1, NDST4, CUL5, TNFRSF25, FGF7, MUC12, HLA-DQB1, PIK3R4, F7, RPL8, GUSB, TAPBPL, MAPK1, PEA15, PLA2G4A, ASS1, TNFSF4, CCL18, IL33, XRCC6, PSME1, NOTCH1, MAP7D3, EED, DNAJC30, PLA2G12B, IL17A, IL25, KCNK5, KIR2DS3, RAD17, APH1A, CCNH, DARS1, BRCA1, IKZF2, MED16, PLA2G1B, ATRIP, PPM1B, IL10, ADCY5, GRP, RASA1, OR51Q1, XAF1, MTHFD1, WNT5B, MPG, PLA2G2F, IL3RA, AHCY, HDAC4, CD74, HSPA2, GALNT17, DDX59, DGKZ, PABPC1, DMAC1, DNASE1L3, TRPM1, HNMT, SPHK2, TGFBR2, SYTL2, DIDO1, CALCA, LRP2, DCLRE1A, MLYCD, NECTIN2, NCOA2, SOCS7, ATXN2L, TDG, SLC16A3, UBE2K, SHH, SEC23A, FGFR1, LEP, MDC1, XDH, TSTD2, LEF1, GCK, EIF3E, CLEC4M, VOPP1, GSK3B, HLA-DQA2, PSEN2, BRCA2, CARM1, ANKRD17, SEC61A1, NPR1, PSORS1C1, ADCY4, GOT1, EPS15L1, VAPA, ALDH2, CXXC1, CLTC, RAPGEF3, UPF3B, IL15, TOPBP1, NPR2, FBXW7, XRCC4, BDNF, PRMT3, GHR, CHCHD7, CCDC43, GUCY2D, CDK2, SETD9, U2SURP, RPTOR, ATF1, ZNF415, DOK7, UGT2B10, CD6, CUL1, SOCS1, KCNRG, CCL8, IL1B, ERCC6, PITX2, CDKN1A, LYN, NKG7, CACNA1D, HAVCR2, ALB, DUSP5, RPS11, MAOA, OPCML, PTGS2, LILRA1, RIT1, STOX1, KRT37, RXRA, TBXAS1, PPARD, RPL23, SPATA2, C1QBP, SV2B, ODC1, FANCE, NR4A3, FGF12, TOPAZ1, CSF3R, UCKL1, KIF13A, GNAS, SPRY3, PSMC4, UBQLN1, PRKAB2, RALB, PPP3CA, WWTR1, KCNN4, MYC, NUP62, GPSM3, DUSP9, KPNA1, RASA2, HIF1A, CTLA4, CDH11, DGKH, RPL11, PSMC6, PAFAH1B2, MAP3K11, HSPA1A, AKT3, LRTM2, LGALS3, EPO, ZNF850, SLAMF1, AKR1C3, TGFBR1, OSTC, PPP3R2, KIT, TES, INHBE, HAPSTR1, ILF2, PPP1CA, GLIPR1L2, S100A6, IFNK, CD1B, UBE2V2, G6PD, RGP1, LUZP4, THPO, NQO1, TIMP1, PPP3CC, RFXAP, CTSA, PAIP1, KIR2DL5A, NOP53, TARS1, PLD1, FLNB, KHDRBS1, NFYC, VSIR, BRD3, SOCS2, BMAL1, PSMD11, KCNJ8, RALGDS, FREM1, SMAD2, CXCL16, CXCL8, TAF5, BMP8A, NHLRC4, PLA2G3, NUAK1, EDNRB, ARFGEF2, SFN, TNFRSF1B, CALR, OTC, NHEJ1, CCL22, RFPL4B, SLC25A15, MED1, RPE65, CD27, PRPF40A, CHST7, PSMD7, AOAH, PAK1, DNMT1, XPO1, ATF2, COL6A3, ANXA6, GBP1, CXCR3, CCL24, DUSP1, ATP5F1C, AATF, PPP2CB, CCL23, CCT5, FBXO4, MAPT, ACTG1, APC, ECPAS, CNTF, CHEK1, PIAS4, RAET1E, ADCY8, HDAC6, CCL14, JUND, GPI, TAP1, GNA14, RPN1, RETN, CCL1, MAGEC3, SALL4, PSME3, HLA-DQA1, CASP8, PCDHB7, KAT6B, PTPN7, TTPAL, ACKR3, HLA-DPB1, STK40, LIMA1, GLIPR1, ERCC1, PLCG1, CXCL12, GPHN, DPP4, NUMB, FOLR2, DDIT3, NUP93, TP53BP1, KIR3DL2, SDHD, RNASEL, PRKAR2A, PIK3R5, CDKN2B, CMTM6, TNFSF8, FANCG, SUPT4H1, FGF16, PPP1R8, AMY1A, COL11A1, NLRC5, STUB1, DPM3, RNF20, GUCA1A, CACNA1I, GTF2H3, IL23A, PDE3B, GSTT1, RPS13, TYRP1, OSMR, SRPRA, DUSP8, CCL26, CCL7, MADCAM1, ORM1, CR1L, CD14, CDC7, ERCC2, CD1D, IL22, RANBP2, CTNNB1, PSMC3, RASGRF2, PIP5K1A, EXT2, CFAP92, ALDH3B2, FANCD2, DPM2, FLNC, CKMT1B, ABCG2, HUS1, PIM2, UTRN, NAA30, FGF23, H2AX, INHBA, TNFRSF17, CD8A, TMED5, MTTP, TP53, MAPK12, H2BC17, KIR3DL3, LSM2, C1QC, H1-1, CLPSL2, CACNA1F, RPAP2, SELENOP, PAH, MSH3, PIK3C2B, CD47, HLA-DRB4, IL31, EIF2S2, HSPA4, APMAP, YY1, FAAP24, CACYBP, MSRB1, PFDN2, GABPA, CDKN1B, FCRL3, JAK1, CACNB4, CAPZA3, ABCG8, C4A, RPS6KA5, POLH, GNB4, EVPL, NTRK1, NTRK2, IFNE, EME1, AKT1, PDCD1LG2, TET2, ACTL6A, FARSB, TAF1L, OR52I2, SOS1, HSPA1B, ABCA7, IFNA17, FAN1, PLA2G2D, CCR7, FANCI, KIR2DL3, POLD3, RPL22, STC1, CSF2, MED19, CD209, CACNG2, DRICH1, LRRC15, VSNL1, SLCO2A1, RRAS, ASPA, YWHAZ, TREX2, PHGDH, MGMT, POLR2G, MAPK10, TTF1, TNIK, PRDX1, ATP6V1G3, IL2RG, RPS6KA6, IL21R, TCAF1, TK1, SEPHS1, KDM1A, RAC2, NAGS, NTF4, RBM18, ALOX15, TREX1, GNG2, HAS2, HLA-DQB2, CCR6, PSMD10, PNPLA3, INPP4A, MED23, OR10J1, CLK2, CYP4F11, AKT2, TPTE2, ERH, HSPA5, APEX2, FAM47C, CD58, GSTP1, NAT14, IL26, ELP2, TGFBR3, MAJIN, CACNG8, CD70, CCL28, CCL20, INCENP, LCK, SRSF11, TM4SF1, RNF4, GUCY1A2, SGCB, GRK2, CTBP1, CCR2, TEX35, CD4, CREBBP, PAPSS1, RPA4, DUSP2, CNMD, CCL16, NLGN3, JAK2, FANCL, GUK1, LSM1, FCER1G, CEACAM1, MGAT5, TOX, MAPK8IP3, COPG1, EIF2AK2, COL10A1, CYP2A7, PDE4B, PRKCD, KLRC1, OBSCN, PSMB8, PNKP, MLEC, CCR4, SMUG1, CBLB, CTSL, GRSF1, IFTAP, RPL10, POM121, TNFRSF10B, SLC25A51, VEGFC, IL2RA, IL4, MR1, NID2, EGFR, POLR1C, PARP1, JMJD7-PLA2G4B, EXT1, GNRH1, FAS, BARHL2, TAOK1, TRAF2, RRM2, FGF19, ILRUN, RPA1, COCH, SLC1A5, ADCY7, SPO11, RAD51, CXCL2, ICOS, MT1G, PPARA, PRKCG, TUBA1A, ST3GAL6, PIK3CB, ANG, CPS1, AP3B1, PVR, C5orf47, FGF17, LILRA3, FLCN, PI4KA, RAD23B, TNFRSF9, DDB2, STAT6, ADGRL2, RPL10A, SMG1, IL1RN, MAP2K5, COL11A2, TRPM2, MAP3K20, RNASE1, TRDMT1, CRCP, FGF11, LTA4H, MCM10, NMRAL1, PAK4, KDM5D, TNFSF14, ZNF534, NCAPG, COPB2, SEC11C, MET, CANX, MAP4K2, ACO1, SKA3, PSMA6, RPS19, RASGRF1, FAAP20, CARD16, IL27, CSF2RA, CXCR4, TRAF3, PLAUR, MAP2K1, MAL, NFATC3, USH1G, PRMT8, PFDN5, UBE2B, HOXC11, POLE2, RPL18A, MAPKAPK2, TMEM209, ELMO1, CD244, PDK4, RRS1, MLH3, XRCC3, SETMAR, PVRIG, HLA-DOA, APOO, SHMT1, PPP2R1B, HLA-E, MMP9, SCMH1, OIP5, GPC6, RTF1, TAGLN, IDO1, TRAF1, QKI, DKK4, ADGRG4, MUC5B, IL9, UNC79, IFNA14, MRAS, NT5E, ITPR2, FKBP1B, CCL4, IFNA4, GPN1, DUSP10, NTHL1, IL11, PHKG2, TMPRSS3, CCN2, DTL, OGN, CKS2, HSPA1L, ZSCAN18, RBPJ, PRKACG, HLA-DRB5, PSMD4, CDH5, MYD88, ACTL6B, SULT1A1, PRKAB1, TGFA, CHEK2, HNRNPAB, GEN1, RPS2, RAB31, JCHAIN, SAMD15, RELB, IL17C, IL12RB2, SDC2, RNF168, CFAP73, PPM1A, CAPN8, SOCS4, RDH5, MAPK13, UQCC2, STAM2, MPLKIP, COL3A1, AGL, PPP4C, CACNG6, ELP5, UBE2A, DXO, LYPD1, WFS1, VPS37D, GUCY2F, LGALS9, PCDH17, FGF13, NUP214, GNMT, SUZ12, EIF5A, SLC5A6, ADGRG5, TCF7, TSLIG3B, IL3, RAD50, PMS1, RUVBL2, CETN1, GRB2, RPS6KA4, CXCL13, C6orf52, NKX6-3, CCNDBP1, STX17, PDCD1, FGF2, STAT5A, YWHAB, LGMN, NIP7, CCND1, EZH2, RASGRP4, FGF10, CACNB1, COL4A1, SOX10, BATF, GPX8, S100A4, CD28, PLXDC1, ALKBH2, ELK1, RAD51C, IL6, NUB1, DLL1, CXCL5, STAT1, ITPA, LALBA, FCRL5, WRN, TAPBP, LMAN1, TXLNA, IRAK3, SIRT1, FOS, NELFE, PIK3R3, CEBPG, NFYA, HDAC10, CWC22, SEPHS2, KRTAP24-1, CAD, FGR, MEF2C, SLC2A3, SMARCA5, TNPO1, KITLG, LMBR1L, MSH6, PRMT2, RPL15, NOLC1, CCL5, CD80, PTCH1, ADCY3, LCE1A, TUSC3, CACNA2D3, SUGP2, CCR10, RPL21, RAD54B, GNAI2, SLC2A1, CERK, HLA-C, EIF3I, ARID1A, FLT3LG, EEF1B2, IL7, S100G, TBL1XR1, IKBKG, WDR74, RSL1D1, SPRED2, RASGRP1, KRTAP5-1, PPP1CC, RARG, LAMP2, JAK3, CCR1, CISH, RAET1L, EIF3D, CCL2, FH, CACNA2D1, IRF9, MAP4K1, CPSF7, PTK7, P4HB, NUP133, POLR1D, SULF1, NOS2, RASGRP2, PDK3, PPA1, PLA2G4B, YAP1, ZBTB32, RAD52, SLC2A5, CREB1, NABP2, MOS, IL15RA, POLD4, CACNA1C, TP53TG5, AHSP, HLA-F, BAP1, STAM, VCAN, TPO, PLA2G6, PEX13, DCLRE1B, CKLF, MAP4K3, EIF2B1, MYF6, VDAC1, STAT3, MAPK3, IL20RB, EIF5A2, NMUR2, CD34, HDAC7, SNRNP48, BRAF, VPS8, FGFR3, GTF2H1, NAT2, GRM1, PDE1A, EIF2B2, IL1R1, CDKN2A, IL22RA2, PIAS2, MECOM, TPH1, FGF3, RNF39, PRKCSH, CASP3, EIF2B5, NIT2, RRM1, CACNA2D4, RPS24, TDP2, PSMD5, DAO, AHNAK, IL1R2, MAP3K5, JAM2, CR2, CCT8, SOCS3, GTF2H5, CDC73, GPAA1, CXCR1, FAU, LUM, CD5, APEX1, ENTPD5, ITPKB, DGKD, TBP, FBXO6, SLC23A3, HNRNPD, PRKAA2, ZBED8, NCOA3, STOM, DAXX, CXCL14, PAM16, DGUOK, CD1C, MUS81, PIK3C2G, LAMTOR5, XCR1, STARD3, CDK4, POLR2B, POLL, IDH1, RPS29, MAP3K12, LY9, ZNF566, POLR2H, IL17F, RPS10, BIRC5, SMARCE1, CYFIP2, POLK, PDGFA, ZNF124, TNFSF18, ACP1, RBBP5, AKT1S1, SOS2, FBXL5, MED24, MAP3K2, MICB, ADCY2, CD200, PTPRQ, CTSB, ITPR3, IFNA13, DGKI, OPRPN, AGT, FGF8, MICA, CA2, TNFRSF14, RPLP1, PRKX, CCL13, WAC, GZMA, APOA2, NUP107, PSENEN, ZNF154, TGFB2, TOR1AIP1, SI, ALLC, ERCC4, UROS, ZNF619, CSNK1G2, OGG1, EZH1, USP10, MBTPS2, PCBP2, LDLRAD3, TAF7, SERPINF1, IL9R, IRAG2, GPX5, TSLP, AXIN2, FCHO2, SMARCA4, ATR, FZD1, PSMD3, CMTM7, RPL18, CCL19, NUPR1, PRSS23, AGXT, NCSTN, HRAS, EIF4A2, LIG1, GDF15, RNF8, OTOA, IL11RA, PLCD1, AKR1B10, IL13, PLCG2, KHNYN, PLA2G10, IL12RB1, F10, NDUFS2, CA9, SPHK1, ARHGEF18, CD276, C1QB, SLA, ZFP36, FXN, SLC4A10, HLA-DMB, RPS6KA2, PAICS, CCL25, POLE, ACADM, COG8, DUSP7, GNA11, FLNA, HSP90AB1, FGF18
